Paper: PMC6562042
Source: Rummagene, which extracts columns of genes from supplementary tables. Genes are given as human symbols even where the study used another organism, and not in the table's order.

Column: 41467_2019_10489_MOESM5_ESM.xlsx-Data_S3_ClinVar_Cancer-Gene_Name
Caption: Furthermore, 5616 synonymous mutations mapped to clinically relevant variants from ClinVar**3**  Supplementary Data 3
Genes (43): APC, ATM, AXIN2, BARD1, BLM, BMPR1A, BRCA1, BRCA2, BRIP1, CCND1, CDH1, CDKN2A, CHEK2, CTRB1, DICER1, FH, KIT, KRAS, MET, MLH1, MRE11, MSH2, MSH6, MUTYH, NBN, NF1, PALB2, PDGFRA, PMS2, POLD1, POLK, PRC1, PTEN, RET, SDHA, SDHB, SMAD4, SMARCA4, STK11, TMEM127, TP53, TSC1, VHL

Column: 41467_2019_10489_MOESM10_ESM.xlsx-Data_S8-Unnamed_1
Caption: SynMICdb score, of the conservation and of the signature-normalized frequency (Fig. 3e). Out of 20**8**  Supplementary Data 8
Genes (42): ACSF3, ANO7, ARAF, BFAR, CACNG4, CHD7, CTNND1, DDA1, DDHD2, EIF2B5, FARP1, FBXO44, HADH, KCNN1, KDM3A, MCOLN1, MUS81, NAGS, NLGN2, NLRX1, OGFOD2, OGFR, PHGDH, POLD1, POU2F1, PPP6R2, PRR14, RABGGTB, RAD51C, RCCD1, RIPOR1, ROR1, RPP21, RTN3, SHISA4, SLC30A8, SLC35A1, SLC39A9, TBC1D13, TMEM179B, TNFAIP1, ZNF511
